Paper: PMC11232677
Gene lists read by software from the paper's tables and supplementary files (Rummagene). Names were converted to human gene symbols, whatever the organism studied; row order is not kept.

Column: mjhid-16-1-e2024058.nxml-Table_1-High_vs_Control-Upregulated_genes
Genes (9): CMTM5, DDX17, DEFA4, ELOVL6, GOLIM4, HBD, IL1RN, MAP3K13, NUSAP1

Column: mjhid-16-1-e2024058.nxml-Table_1-Low_vs_Control-Downregulated_genes
Genes (9): ADAM10, CHURC1, FLT3, GIMAP6, GPATCH2L, MANEAL, PGK1, SHANK3, ZMAT3

Column: mjhid-16-1-e2024058.nxml-Table_1-Unnamed_6
Genes (9): ANK1, ARHGAP6, BACE2, CMTM5, LDLRAD3, LIF, PBX1, PGAP4, PLOD2

Column: mjhid-16-1-e2024058.nxml-Table_1-Unnamed_9
Genes (7): ACTB, DISC1, ENO1, H2BC12L, HINT3, P4HB, PTPN14

Column: mjhid-16-1-e2024058.nxml-Table_6-High_vs_Control_up
Genes (20): ANLN, AURKA, BIRC5, CCNB1, CCNB2, CDC20, CENPE, CENPF, DLGAP5, FOXM1, HJURP, HMMR, KIF14, KIF20A, MKI67, NEK2, PBK, PTTG1, SPAG5, TTK

Column: mjhid-16-1-e2024058.nxml-Table_6-High_vs_Control_down
Genes (20): BTF3, C18orf32, DDX31, DHX15, DIMT1, GNL3, NMD3, PNO1, PWP1, RPL15, RPL22, RPL37A, RPS23, RPS24, RPS5, RSL1D1, RSL24D1, TFB2M, UTP23, UTP25

Column: mjhid-16-1-e2024058.nxml-Table_6-Down_vs_Control_up
Genes (19): ABCB6, BCLAF1, BDNF, BLM, CDH2, EME1, FANCD2, FANCI, FECH, FTH1, GYPA, IGF1, IL17A, PIK3R3, PPOX, RBPJ, TFRC, TLE1, UROS

Column: mjhid-16-1-e2024058.nxml-Table_6-Down_vs_Control_down
Genes (19): ARRB1, DCTN4, DOK1, EXOC7, H2BC12, H2BC5, H3-3A, ING4, INPP5D, KAT5, KDM4B, MAP2K2, NCK2, NUDT3, OGT, PIK3R1, RAB3GAP1, RUNX2, VAMP4
